Source: Rummagene, which extracts columns of genes from supplementary tables. Genes are given as human symbols even where the study used another organism, and not in the table's order.

Genes (608): ADAMTS6, EXOC3L4, KIF20A, PTK7, AIM2, MTHFD1L, BCL2L1, SLC2A6, TNFSF15, HOXC6, P2RX4, BID, IFNE, UBE2T, NTF4, DNASE1L2, QSOX2, RPL39L, HDAC9, GNRH1, GRM6, LDHAL6A, KRT34, LAMA1, NUP210, RARRES1, MDK, TMEM92, ENTR1, RAB26, SPACDR, KCP, PANX2, AIFM3, GPRC5C, PAQR6, PXYLP1, PYCR1, SPAG5, LENG8, MTHFD2, RSKR, HRK, ARRDC4, TERT, MT2A, NKX1-2, KIF2C, TAF1D, ANKRD36B, TONSL, CHAD, CPAP, IER5L, STARD4, PVR, CLDN9, MGAT5B, COL13A1, AMIGO2, LIPG, VAV2, ELFN2, KRT81, TRABD2A, CCND2, CATSPER1, SH3TC2, MELTF, SDSL, SAA2, ARFGAP1, CDC42EP3, CFAP251, ACP7, SPAG4, MUC4, ASNS, SULT1A4, COX6B2, CDH4, RAB43, ABCC3, GDPD1, HOXC13, ARHGAP11B, CCDC39, IL1A, RFC4, CDC20, TINAGL1, CPZ, TG, DNAAF3, RHBDL1, FER1L5, PCSK9, AMTN, ERFE, CCDC150, GAA, KCNN4, SMPDL3B, YJEFN3, CDK5RAP1, TMEM52B, ZNG1E, CEP72, DPH7, STX1A, CHTF18, AOC2, LY6K, CCDC154, GUCA1B, CCDC14, STC2, PSMC3IP, HMGA2, TM4SF19, AGER, SRGAP3, RUMY2, SPECC1, ALPP, CCDC71L, TNFRSF10D, NEURL1, NGFR, ADAMTS13, STAG3, SPINDOC, ANKUB1, KLHL5, WNT3, SLC13A3, FADS3, HOXB7, B3GNT3, ADAM12, COL4A6, LAMB3, GBP3, TBC1D3H, DENND3, TESMIN, CFB, WDR97, MCOLN3, PHLDB2, ACD, NTN5, P3H4, CLDN4, CCNB2, DSCAM, TSSK4, ASPHD1, POLG2, RAD52, MED12L, TNFAIP2, KIF23, NKX2-1, CMSS1, OGT, ASS1, LSR, PDZD7, WNT7A, IGF2BP3, CCDC78, TRIP13, GRIN2D, PCK2, CPNE7, NDC80, DNMT3B, FBXL2, ASIC3, TFDP2, LAMA3, KMT5C, TOR4A, HMGA1, FXYD5, GALNT6, KNSTRN, COL27A1, GFI1, BATF2, SLC25A36, ARHGEF39, TTLL10, SPOCD1, SPDEF, PROSER2, MICA, SH2D5, STRIP2, SERINC4, CCDC17, MT1F, BORCS8-MEF2B, SPRED3, FOXL2NB, METRN, IL11, HOXA4, ZNF488, PLOD3, PADI3, GRAMD2A, ALCAM, KRT8, NEK6, SLC29A2, FKBP6, FAM229A, SACK1E, SYT1, KCNH3, ARMC9, ZNF695, ZP3, PLK1, ANLN, FBXO2, ZNF169, DCBLD2, SOX30, ADAM8, LCN12, TSPAN1, HES7, DDIT3, SPEG, SLC4A3, OSBPL7, GSDME, LARP6, ARPC4-TTLL3, CTRL, ISYNA1, HOXA7, DNHD1, HAGHL, RHPN2, CCDC87, NUP62CL, MAPK8IP3, SAMD12, CERCAM, CCDC40, CIBAR1, OVGP1, NDUFC2-KCTD14, LDHB, PSG4, MUC16, DKK1, EPHB2, AGRN, SEC14L2, DUSP9, DLGAP5, TVP23C-CDRT4, MTRF1, TBC1D3, NOL4L, ARVCF, CAPN13, PLAAT4, RAB17, CCDC24, LBX2, CCNO, MAST1, HEATR6, STRC, CAMK2N2, EGFL8, CXCL1, MORN4, RHEBL1, E2F7, IL1B, C1QTNF6, SLC52A1, SPATA17, ICAM5, LIMA1, PIMREG, MC1R, SEC31B, DHCR7, PRR11, CDK18, CATSPERZ, RECQL4, STRA6, IFIT2, HJURP, TEDC2, SLC25A27, ANKRD18B, WFDC2, RP1L1, HOXB3, CEP55, PXN, CHKA, AURKA, PIERCE1, IL23A, INHBB, GALNT14, RBP3, CLDN16, PTPDC1, ANKRD61, CDKN3, EPCAM, MAPK12, TRAF4, BDNF, NEK2, INHA, IL24, ANKZF1, PIP5KL1, KLK5, CA9, MSH5, UNC5CL, TMEM44, NOXA1, ALDH3B1, RBCK1, PPP1R1C, ADA, LAMC2, CDC25C, LCN2, PROC, SLC68A1, RIMS2, COL9A2, TPX2, TCEA2, NCEH1, ACOT9, GABRE, CAMK2N1, AMH, ALDH1A3, UBE2C, MICALL2, MRM1, RHPN1, PTPRJ, VWA5B2, FGD3, ITGA3, HOXA1, FOXD2, RASGRF1, PLAU, SULT1A2, RHOBTB3, ZNF385C, MCM2, OLR1, KRT7, LRFN4, PTPRU, RTN4R, DDX11, ARHGAP8, ATP6V0D2, DTX4, KYNU, COL11A2, SPIRE2, TRIM6, RAC2, XRCC3, TRPV1, PIGL, ACAD11, BCAS4, GNGT1, LAMA5, TMEM132A, SLC4A5, DNAJC6, AURKB, PTGES, GAD1, BEST4, FAM20C, FOLR1, TMED7-TICAM2, HTR1D, ITGB4, APOBEC3B, SLC26A6, FOXL2, FIBCD1, DYSF, LEMD1, PRCD, SH3KBP1, PPP4R4, FAM216A, PLXNB3, GATA3, TOMM34, KIF14, SAXO4, ADAP1, KIF18A, CFAP57, PSAT1, KCNJ14, MRGBP, GLRB, DEPDC1, PSRC1, C5orf34, ACY3, TGM2, AXL, WDR54, FRMD5, SEMA3B, VGF, EXD3, RASD2, CLMN, HOXD10, SHMT2, SYT12, GOLM1, SLC16A3, POU5F1, HOXC9, C6orf141, RAG1, EME1, CELSR3, FAM3C, AARS1, VGLL1, UCN, ATP6V1B1, LIF, CRACR2B, GIPR, GPRC5D, KNDC1, SNAPC1, SEMA3A, MOK, SYNE4, FHAD1, RUNX2, HAP1, SEZ6L2, AUNIP, FHOD3, CCDC9B, RAI14, TGFBI, HOXC11, BCAR3, KHDC1, BRICD5, PCED1B, CFAP263, XDH, WDR27, CARS1, LURAP1L, CTXN1, TCN1, ALDH1L2, IQGAP3, INHBA, NME9, SNPH, CGB7, PPP1R26, NEURL3, SLC9A5, CCNJL, ST6GALNAC5, METTL27, PABPC1L, FBN2, TRAIP, GPR39, PROCA1, CD274, PCSK4, ARTN, KRT18, RUMY4, SEMA4F, MCIDAS, HEXIM2, CFAP58, CATSPERQ, RAB34, INPPL1, ARHGAP29, LOXL2, ECT2, MICB, DOK7, GSDMB, TTLL13, CDK3, GAL3ST1, GRIN2C, TMC5, GRAMD2B, CFAP119, PLAAT3, PSTPIP2, PIGR, BCAR1, NBPF3, NPIPB3, HOMER3, TPBG, HSF2BP, DEPDC1B, RNASEH2A, CDCA3, SULT1E1, BCAT1, SLC9A7, SP140L, CDH3, PRELID3A, P2RY6, CCDC57, TROAP, CYP27B1, MYO16, ACY1, DSG2, S100P, REM2, ARFGEF3, COL4A5, FOXA1, PRSS53, TSPAN15, NFE2, HOXB6, NAPSA, TCIRG1, FZD2, CHCHD6, HOXC4, KRT86, CYP1A1, SCRN1, PTPRH, CENPW, PLAG1, GATA6, SLC3A2, PIF1, ARAP3, EVA1A, NICOL1, PNPLA3, PDP1, MISP, ZNF789, CENPA, ANO9, KIF18B, SALL4, AGAP9, OCIAD2, PCDHGC5, HOXA10, CHPF, SCX, RAD51AP2, SIX4, SNAPC4, ADTRP, CDCA5, RNF216, SPEF1, IGF2BP2, KYAT1, NAT14, HSH2D, ENO4, GDF15, TRIB3, ZNF618
Column: 41598_2019_44143_MOESM4_ESM.xls-Sheet1-Unnamed_80
Caption: Dataset 3

Genes (1583): SELL, GDPD3, RGS11, CPXM1, DLG2, PTGDS, PGD, PCDHGB6, FNDC5, HOOK3, CDH22, FIGNL2, ANPEP, SFT2D2, ALDH4A1, CXCR1, ACTN3, RASGRF2, CYP27A1, TMEM178B, CASTOR1, FOXP3, FABP3, CPAMD8, SCN4B, ANKRD22, JAM3, RHOJ, FAM3B, ICAM2, ACTA2, ANGPTL1, DOCK2, P2RY8, CPE, GALNT16, EDNRB, BMPER, CD247, HPGD, MMRN1, SYNPO2, GPRASP1, LDB2, OLFML2B, PRLR, ST6GAL2, IL34, NCALD, KLF15, CALML5, CAMK1, GPR65, AIF1L, FUT6, IGSF6, SLK, TRIL, F5, KRT6B, RTL5, GNRHR, ACSS3, RAPGEF4, SLITRK2, CYP4V2, LAMP5, EGFLAM, ST8SIA4, JAKMIP1, CYTH4, LGR6, ATP2A3, ABLIM1, IL2RB, PPL, VWF, PPM1M, ZNF347, TMEM150C, SPEF2, RAB37, ARHGAP32, IL36R, CTLA4, SUSD5, MAP1B, KY, MAML3, APBB1, FRMD4B, TTC28, CDO1, DCN, PCSK5, SLC6A4, TNFRSF1B, CLVS1, C6orf58, SPRR1B, DYNAP, SEMA5A, CEACAM1, GUCY2C, LYPD2, KLRK1, PSTPIP1, CSF2RB, HOPX, CRTAC1, RCAN2, SPTLC3, FNDC1, DLC1, TMEM47, FLT4, ATP6V0A4, SLC2A4, MAOB, PPP1R14A, WNT5A, ADAMTSL1, EFHC2, SLC17A7, HCST, MAF, CSF1R, SLC13A4, FOXI2, SACK1C, SFRP5, CES1, RNF180, IGFBP5, WFDC12, CGNL1, FBN1, AKAP19, HDAC4, MYO1G, TPRG1, ECM1, RNF157, RASGEF1B, NFATC1, CDKN1C, FUT7, CHRNB4, RNASE1, SERPINB9, PDE4B, CACNA1H, SDR9C7, NEXN, FAXDC2, TESPA1, ZNF208, ARHGEF15, DUSP1, FERMT3, GZMM, SNX20, ZAP70, HAS2, COXFA4L2, FLI1, ZNF585B, GPR173, FBLN2, DOK6, RPRML, F10, FXYD1, EBF2, UNC5C, SERPINF1, TRPS1, FAM117B, VIM, SPRR4, MAGI1, ZEB2, DCLK1, SH3BGRL2, KIF19, GRHL1, CHN1, ABAT, ADAMTS2, SERPINB5, KCNMA1, BDH1, IGSF10, ADGRG2, ASPN, GFRA1, TCF4, ACVRL1, CADPS2, TENM4, MEGF9, COX7A1, LYPD5, PDE2A, CD27, GRIA3, PDLIM2, NACAD, TMOD4, MGST2, PAQR5, CXCL9, CTSS, BHMT2, FXYD6, SLC9A4, FILIP1, MAP3K1, LDOC1, IL36G, ZFP36L1, EXPH5, LAPTM5, AKR1B10, GNG2, TTC22, GALNT15, IQSEC3, POPDC1, CD55, NCOA1, CRAT, PCSK2, ADA2, ASB2, CRISPLD2, JCAD, PLCL2, KLK11, GAREM1, PRUNE2, PPP1R16B, LGI3, PPM1L, CMYA5, LMOD3, PCDH15, PLA2G4F, NOS3, TNS1, IL20RA, PKIA, LAMA2, HSPA4L, SHC3, ATP8A1, MYOT, SLC10A6, CLEC4E, SMOC2, LGALS12, RPL3L, ZNF439, MGST1, ZEB1, SCUBE2, DOK2, MUC15, CD28, FHL1, CD93, FAM47E-STBD1, GIMAP1, THBS4, CPT1C, NUAK2, DAAM2, SDC2, LAYN, KLHL33, COL3A1, CYBB, BNIPL, CDH19, CXCL14, CD300LG, GPC3, EDNRA, DGAT2, SFMBT2, CHIT1, CPXM2, CACNA2D4, IGDCC4, TMEM204, LST1, LRRN4CL, GYG2, PRRX2, NCKAP1L, ELOVL4, SAMD3, CEP15, GRAP2, EPGN, CCL2, AGT, FKBP7, MSR1, HLA-DRB5, POU2F3, GFRA2, CASQ1, NTF3, TNXB, MYOZ2, VPS4B, KCNT1, IRX3, MFAP3L, PTK6, CCDC3, CWH43, ADCYAP1R1, AJAP1, ITM2A, DPP6, SIGLEC1, MN1, SLC15A1, SOSTDC1, MYL11, MYOC, POSTN, FETUB, SCN3A, CD4, CES2, MYLK3, ANKRD35, GFOD2, ZNF229, BCL2L10, SERPINB4, AMOT, ADAMTS12, MGP, COLEC12, TLR4, FRY, SPRR2A, PGCKA1, PKHD1L1, ENTPD1, IGSF11, ALOX15, PI16, KRT6A, CEACAM3, DYNC1I1, CARNS1, ZNF808, SCN4A, MYOM2, PMEL, MYLK2, TMEM220, PLEKHN1, ZNF662, HRC, ZNF682, ARLN, FAM135A, CSMD2, ANXA1, KLHL38, VASH2, SHROOM4, LAIR1, CD33, PCDHB4, RPH3AL, AVPR1A, MEI1, TRPM1, IL1R2, ZNF418, SYNM, PAQR8, SEMA3G, SOD2, SASH3, HSPB2, NID2, THBS2, PTGDR, ZNF521, MYOZ3, SERPINB3, CA3, KCNJ3, SYPL2, ADGRL4, CHADL, TIE1, DMD, XK, CD248, ZNF470, NPR3, ZNF541, MAP1LC3A, RELCH, GIPC2, MYOM1, ANGPTL2, PNMA2, ANKRD23, BMP2K, CREB3L1, STARD8, PLVAP, H3-5, PCOLCE, FFAR2, PCDHGA12, MPEG1, ADAMTS17, FGL2, GJB2, GPR55, B4GALNT3, FAM180B, SOCS6, IFFO2, ATP6V1C2, ADCY4, KAT2B, LGALSL, HLA-DPB1, FOXE1, CD164L2, MRLN, APOBEC2, LMO2, DTNA, ZNF853, EGR2, SERPINB13, CD24, ADRA2A, SV2B, RIMBP2, FILIP1L, MGAM, PRPH2, CPEB2, JSRP1, LMCD1, IL17D, KCNE1, SNTB1, GPX3, DSEL, TMPRSS11E, DGKI, SLC46A2, ITGAX, TMEM119, CD300E, FAT4, PEBP4, BARX2, RHCG, RGS4, ZNF415, CD79B, TWIST2, ZSCAN18, DNALI1, PPP1R9A, PDGFRB, MDFIC, CYP4B1, F2RL2, PLPP3, ZFP36L2, MPZL2, ENG, KALRN, HBA2, CSRP2, IL33, ASB11, VSIG2, MPZL3, DIPK2B, ATP1A2, MUCL3, RAI2, PODXL2, MAB21L4, SLURP1, NFIA, TPPP3, SPI1, CCR1, E2F2, CAVIN2, S100A10, CCL5, GMFG, FCER1G, GUCY1A1, LRRC17, ZBTB16, PALD1, ALDH3A2, SDR16C5, RASSF9, PDZD4, USP2, TPPP, UNC45B, N4BP3, SPNS2, ZNF14, THEMIS, RASAL1, ECRG4, GYS2, GPC6, FBXO40, ZCCHC24, METTL24, BMP4, HLA-DQB2, SULT2B1, HBB, HMCN1, NXPH3, SNRPN, RHEX, CSF2RA, TMEM154, SLPI, LRRC32, SAMD5, NRAP, SLC16A9, RCN3, S100A14, CPVL, CADM1, GBP6, C3orf70, GJB6, OVOL1, NBEA, DTX1, FAM25C, RTN1, A2ML1, DSC3, OSR1, CLEC11A, GNG7, PITX1, GPR143, NFATC2, ARID5B, S1PR1, RYR1, TMPRSS11F, KDR, MAP2K6, LUM, NOTCH3, KREMEN1, TENT5B, HMOX1, SMAD9, HAAO, ZNF568, MB, MAN1A1, IL1R1, MFAP4, MYEF2, CFH, OLFM1, CRYM, CNFN, B3GNT8, IL10RA, LRP3, CSTB, JAM2, PRELP, HLA-DMB, FADS6, GPR157, PLSCR4, VCAN, LRRC2, SALL2, ENPP4, SLC16A4, DSG1, CNNM1, CD8A, CRLF1, GAN, FMOD, PLD4, PREX1, ADH1B, FGF23, PKNOX2, KRT16, SPON2, EVPLL, PPP1R3C, DEGS1, ACTN2, ADAM33, LDHD, PDE1A, CALHM5, SYNC, COL5A2, HPSE, ZNF366, COL21A1, UBL3, TUB, HLA-DRB1, TSHZ1, ARHGEF6, FAM174B, GRAP, CD200, PALM2AKAP2, HAS3, GNG11, NCCRP1, FZD4, PLEKHG1, RIPOR2, IRAG1, B4GALNT2, MS4A7, SMIM5, SYT11, JCHAIN, GSTM5, ALDH6A1, PDGFRL, C1QB, ARSF, FGF18, PTGER3, A2M, MT1G, SCN2B, ALDH2, FBP2, FBLN7, IL10, FHIT, ANGPT2, SGPP2, PMP22, RGL1, SLC38A3, GRIA1, RGS2, NCAM1, RAB27B, SCARF1, LY96, COL18A1, KCND3, ICA1, PCDH12, NSUN7, SLC22A3, HERC3, ZNF677, PRKG1, RORA, COL1A1, FBXL16, SLC29A4, COL4A3, SBSPON, IFFO1, HOOK1, IL2RA, BARX1, SPN, CNTN4, MYB, ADCY2, ITIH5, TST, ZNF486, SIGLEC14, ARL9, LPAR6, SOWAHC, DBI, OSBPL6, NOSTRIN, DSC2, NRTN, SH2D1B, KCNAB1, AOX1, CD300C, RNF212, STC1, MPPED2, RAB44, DCP1B, BTG2, ZNF711, CDIP1, LTC4S, COL4A4, GPIHBP1, MLANA, BPGM, CTSW, SLC16A6, USHBP1, NYAP2, GSTM3, MAN1C1, TNFRSF11A, LY6G6C, NOD2, ICOSLG, FLT1, LDB3, CNKSR2, OLFML1, SPON1, PDE7B, HSPB7, PCDHGA2, DLGAP1, PTN, SFRP1, TCAP, GSN, ADGRF5, ESAM, ATP1B2, DIRAS3, CACNA2D1, SHC2, PLXNA4, ARHGDIG, KIT, IL1RN, MERTK, PCDH18, PERP, ENO3, GAMT, LY9, PADI4, PLAC9, ELN, CDKL5, MSRB3, PNMA8A, NEBL, TAGLN, FCGRT, SLC40A1, MANSC1, LHFPL6, GSTM2, ATP2B2, ISM1, AR, GRAMD1B, SCIN, GRIN2A, ENTREP1, ADIPOQ, TGFBR3, CRABP2, TFF3, STAB1, SELENBP1, PDLIM3, RIMS4, SNX31, PRKCB, PIK3CG, CRYAB, CTSK, SBSN, MXRA5, AUTS2, MYRIP, PDGFD, ACACB, RHOU, ZNF844, SAMSN1, FAM124A, TMEM52, PIK3AP1, LFNG, NELL2, HLF, FRZB, CELF2, CKMT2, FUT2, CLIC2, MAP1LC3B2, NRXN2, CHI3L1, HBA1, RNF11, EPHB6, APBA2, FAM149A, BTK, CEMIP, FASLG, BCO1, MTF1, RASD1, PARD6G, ZNF469, DOCK11, SERPING1, DOC2B, CCR6, GRIK3, FAM178B, SPRR2E, MXRA8, PID1, ABI3BP, NDRG4, LNX1, PPP1R3G, POGLUT3, S100A16, LAX1, P2RY1, CD3D, GJA4, DUOXA1, SH3BGRL3, MEF2C, CPEB1, SLC4A4, CAND2, IRF4, GLIS1, GIMAP6, PLXNC1, PRIMA1, SLCO2A1, SOX18, DSG3, ZNF43, IVL, PTPRC, LCN10, MAL, DCHS1, DEGS2, FGD5, KLHL6, ARHGAP6, STK32B, GLIPR2, LSAMP, LMOD1, RGS5, ZNF90, APOE, INMT, ARHGAP25, LDLRAD4, MAST4, LILRB2, HLA-DRA, ABCC9, OTOP2, ZNF829, TNRC6C, RNF222, ARMH4, BOC, CDH11, ANXA6, NPR1, TCAF2, LIMS2, TNS2, BGN, VIT, HCLS1, NRROS, IMPA2, CCL8, RNF125, ZNF334, MAPK4, MAP1A, KANK3, KCNT2, TRIM72, TMPRSS11A, MAP4K1, DNAI3, DEPTOR, ADAMTS9, CR1, LRRC4, SHE, TSPAN11, ZNF625, HEPHL1, PCDHGA5, OTULINL, KHDRBS3, MUC21, TNFSF8, RORC, TSPAN32, FLNC, GEM, NOTCH4, TMEM45B, PLA2G4D, SIPA1L2, MT-ND5, LRRK2, HSPA6, FCGR2A, KLF5, GZMB, KRT78, PLN, IGFLR1, CLIC3, TNNC1, AQP1, SVIL, GGT6, HLX, ZNF331, SGCG, ITPR2, OSM, SH3BP5, C11orf96, EMCN, ZNF429, PLBD1, SLA2, ENDOU, SLIT3, ARHGAP44, ALOX15B, PRG4, GRID1, PAMR1, GRHL3, CA12, RIMKLA, CCDC102B, NPR2, FGF12, TSHZ2, QPCT, SPRR1A, MCF2L, CD53, ATP13A4, TMEM25, EPDR1, FLVCR2, AZGP1, TNFRSF18, ZNF626, S100A4, ZIK1, PER3, ELF5, PIK3C2G, VSIG10L, TIPE3, PODN, GSTA1, GPR34, GLTP, ANKRD31, NAGK, NSG1, EMP1, DPYSL2, CDH6, NCOR2, TCEA3, AEBP1, GPD1L, C1orf21, BMX, UNC13B, UBASH3A, ENPP2, EPS8L1, KANK1, PCK1, CORO1A, PLAAT1, FGFR1, TRPM6, ALKAL2, PDGFRA, TMEM79, MALL, BEX4, HNMT, TCIM, ECSCR, GALNT1, SCEL, SPARCL1, STXBP5, NFAM1, FGR, FZD10, LYNX1, SELE, PDE6A, TMPRSS11B, SIX2, SOD3, WNT2B, PARM1, C5AR2, CYTIP, EMX2, LYPD3, CHST2, SLC11A1, LIX1L, MEIS1, RENBP, HTRA3, PTGS1, TIAM1, WAS, IDH2, GIMAP5, LONRF2, ADAP2, CACNB4, TSPAN7, LAMB4, SFRP2, PTPRD, ZNF83, ITGA11, C1orf162, ALDH1A2, TRIM29, ZMAT1, LARGE1, CACNA1C, SETMAR, TTN, MAP1LC3C, ENPP6, SLAMF7, FAM78B, DPT, TPSB2, PDE3B, EVPL, LILRB1, NFIX, ARHGAP31, MME, MREG, TRA, TLR7, CYP7B1, TSKS, BST1, HAL, COL14A1, CSRNP3, RDH12, GCM1, SSC5D, CHRDL1, RASAL3, PHYHD1, TGM1, ZNF185, HEPACAM, CBR3, COL6A1, ALDH9A1, PELI1, MLC1, SESN1, IGFBP4, KCNK7, SCNN1B, MTSS1, ALOX12, SLC7A2, SYNPO2L, PCDHB11, INSYN1, RYR3, FES, MYO1F, EGR3, PYGM, ADGRL2, HLA-DQA1, CYBRD1, ZDHHC15, GLCE, CD79A, SOX6, ITGA9, AFF3, CFP, PDE4A, SCARA5, SDCBP2, MYOM3, NFASC, LEPR, NRCAM, GAB3, NTRK2, MMP16, DDR2, CST7, TMEM132B, CAVIN4, TRO, CYP3A5, RARRES2, VPS35L, PLEK, TNFRSF19, DNASE1L3, SHF, SLC46A3, HSPA12B, CD5, NES, DNAJB5, LY6D, KCNQ3, GJA1, AOC3, RASL12, SPOCK2, SEMA6A, CBS, SPRR2D, SCN1B, PLIN4, CALML3, DNAJB4, ITGB3, ADH4, STK32A, BPI, BCL2, ITGAL, PRSS3, DIPK1B, ZNF528, TFEC, TYRP1, FBLN5, OLFML3, SGIP1, ANK1, FLG, ZFP36, EFHD1, SIGLEC5, HS3ST3B1, RUNX1T1, RAB25, CSTA, IRAK3, RGS1, PKP1, GGTA1, LILRB5, MUSTN1, TP53INP2, HSPA2, XYLT1, KIF26B, NIPAL1, IGLL5, RBP7, DLL4, PHACTR2, CALCRL, PCP4L1, IRX5, CPQ, TGFB3, NKG7, SLAMF8, CXCL10, ABCB4, NEURL1B, IL22RA1, FAIM2, FNTB, ABCA8, HIF3A, ACTA1, C1QA, CCR7, STAC3, IL36RN, PRICKLE2, HAVCR2, EMILIN1, CNTFR, ARHGAP20, CKM, PADI2, TENM1, MFRP, LRRC25, VSIG8, LPAR5, CTNNBIP1, NID1, SORCS1, PRR29, ELMO1, FNIP2, MMP9, HIPK2, CCM2L, SETBP1, LRRC38, LILRA6, COL1A2, NRXN1, KLHDC8A, PERM1, CNKSR3, FAM180A, COL15A1, CD302, EPHX2, PCDHGB5, APCDD1, CD209, FZD1, FAM107A, ZNF501, TBXAS1, FKBP5, OXER1, TNNC2, FZD8, PCDHB3, SIGLEC10, HMGN5, CHL1, NR4A1, CH25H, DIXDC1, SERPINE2, CLEC3B, SFN, PDK4, THSD7A, RAET1E, PRRX1, ANKRD44, PLCB2, AFF2, WDR7, KIF5C, PIGN, TNFSF13B, PALMD, SLITRK4, KRT2, TENT5C, RHBG, PROX1, ROR1, ENPP1, EPHB1, PTPN7, SPTSSB, COL6A3, ADGRD1, DOCK10, KRT31, PDE1B, ROBO4, ITPRIPL1, NLRC3, WIPF1, PECAM1, ACAA2, CAMK1D, GLT8D2, LRRC26, ZHX1, LAD1, REEP1, ISLR, TMEM176B, LVRN, SLC47A1, DHH, SLC6A17, VSTM4, LOXL1, HEYL, MFAP5, MCAM, RASGRP1, KRT10, ARMCX6, STX11, EBF1, ABCA6, GPR183, MPZ, NKAIN1, ZNF132, DAPL1, APOBR, SCN5A, CCDC69, WFDC5, HHEX, HSPE1-MOB4, MXD1, FCGBP, NLGN4X, KCNN3, NOS1, ZNF750, ADARB2, HSD17B14, SIAH3, CCN5, RARB, S100B, ACER1, HHIP, COL8A2, POLR2J2, SPINK5, ANK2, LYZ, ZFP28, RAET1L, BMERB1, LNPEP, CMA1, PCOLCE2, RHOB, DIO2, PMP2, ARHGEF12, POU3F1, TTC39A, TAL1, CSRP3, HSPB6, C11orf21, SERPINB8, CRHBP, KCTD12, TIFA, RNF152, RUNDC3B, ACP3, DLX3, ZNF701, KCNMB1, PLIN1, CD84, ANKS1B, CXCR2, CFD, ETNK2, VCAM1, DSP, ARMCX3, HES5, LTBP1, CYP2J2, SRL, PRDM1, SASH1, DSC1, KLF4, SYNE3, ANKRD37, CPS1, EFCC1, PMVK, CPM, SELPLG, TUBB2A, MPV17L, KRT13, KLF2, ZNF569, LGALS7B, GPR4, ACP5, CD96, ELFN1, IL2RG, UCP2, ID2, SIRPB1, ZNF737, SRGN, TIMP4, CNN1, TEX101, SKAP1, SH3RF3, NR4A2, PHACTR1, APOD, FCGR2B, MATK, RASGRP4, RASSF10, ADGRA2, MYH11, POF1B, TRPC6, PRSS27, MTMR10, ACE, ERG, P4HA3, PAG1, FOXF1, PITX2, MT1M, TLL1, PRKN, GREM2, EPHX3, C1QTNF2, MYZAP, HLA-DOA, KCNE3, TRABD2B, ADAMTSL2, EMILIN2, TMIE, BCL6B, ITGA7, MAMDC2, C7, SMPDL3A, GATM, CHI3L2, CMTM7, KCNQ1, ADAM23, SORBS1, KLK10, ARHGAP9, PLEKHO1, SLC2A10, HNRNPH2, LANCL3, ARHGEF26, RASSF2, FAM13C, COLGALT2, TREH, GAS7, TIGIT, SAMHD1, SERPINB2, NDNF, IQGAP2, PTGIS, LYL1, UTRN, ZNF254, GPM6B, COL6A6, CAB39L, PLXDC1, RGMA, COL6A2, ZNF135, CAPN14, RAPH1, GAS1, UBE2QL1, MS4A2, TEK, LILRA2, SLAMF6, PLCXD3, ZNF665, NHLH2, THEM5, CYP2C18, HLA-DPA1, TNNI1, ATP8B4, CD6, CD34, GABRA3, CYSRT1, MEFV, PIK3R1, NEB, STOX2, LRRN3, PIP5K1B, TMPRSS11D, NCF4, ECM2, SLC16A11, KRT14, ACTG2, SOX10, RCSD1, GASK1B, SLC7A8, CNTN1, NEXMIF, GPD1, SLC24A3, CRIP1, CD8B, LILRA5, S100A1, SERPINB1, HSPA1B, PDE6B, UPK1A, SOBP, KCNE4, CLDN5, APLNR, CXCR6, CD3G, MMP2, EMP3, NOVA1, SLC9A9
Column: 41598_2019_44143_MOESM4_ESM.xls-Sheet1-Unnamed_88
Caption: Dataset 3

Genes (12): NSD1, TP53, FAT3, CASP8, UNC13C, PCLO, NOTCH1, PIK3CA, KMT2D, SYNE2, FAT1, SMG1
Column: 41598_2019_44143_MOESM3_ESM.xls-Sheet1-Unnamed_9
Caption: Dataset 2

Paper: PMC6547758 (part 5 of 6)
